Paper: PMC3307884
Source: Rummagene, which extracts columns of genes from supplementary tables. Genes are given as human symbols even where the study used another organism, and not in the table's order.

Column: v1.xml-Table_3-Gene
Genes (44): COL6A3 HOXA10 MUC4 PRKCB MUC5AC COL17A1 STAT1 MYC MCM4 CSPG4 ASPHD1 TM4SF18 MXRA5 CD9 PNMA2 MAPK1 TGFBI ITGB8 LAMC2 ITIH5 LUM TRIB2 MAML2 NCSTN LIF LEF1 ATP6V0A2 CFDP1 RAB27A HOXB6 RAD51 MMP2 SERPINA3 CELSR1 MAML3 KRAS PEAR1 VEGFA NOTCH3 PTK2 COL1A1 SPARC POU5F1 CEACAM1
